Paper: PMC9627137
Gene lists read by software from the paper's tables and supplementary files (Rummagene). Names were converted to human gene symbols, whatever the organism studied; row order is not kept.

Column: cd-22-0138_table_s3_suppst3.xlsx-613_AFR_genes-Supplemental_Table_S3_Ancestry-associated_genes
Caption: Click here for additional data file
Genes (381): MMP3, ZNF792, ARL16, DCBLD2, ISCA2, C11orf21, ZNF276, PABPC1, DNHD1, AGMAT, OVOL2, DYNC1H1, CYBA, RMDN3, UFSP1, CREB3L1, DPH7, RPL19, RPS6KA1, DDX39B, SOWAHD, HMGCL, RPL35, INTS15, MFSD2B, CCDC120, RHCE, PLCG1, KDM2B, C1orf35, EGR1, GLCE, TNFRSF10A, SERPINE1, CDK5RAP1, TOR3A, HBEGF, CETP, TRPC4AP, NLRP1, DUSP28, COXFA4, ALKBH4, MFN2, DUOX2, KTI12, CORO1B, SCAP, PMP22, MRPS34, ZNF341, DSPP, ZNF18, ACP4, ATXN7L3, CD27, CCDC184, SIT1, ZBTB3, GATD3, IFITM3, MCM3AP, DEF6, SMYD2, KBTBD11, WNT10B, BHLHE40, FAM114A1, GPKOW, VGLL4, RASSF1, SNX24, IRF2BP1, TATDN2, FCRL6, BRAT1, DIDO1, RGPD4, ZNF837, PSMG3, RMND5B, EOLA2, ZNF316, KREMEN2, SURF1, CCAR2, CALHM4, THAP8, PDCD1, CADM3, ZNF839, FBXL14, FBXO6, TSSK6, CEP250, NRDE2, ZNF274, FAM78A, PILRB, PLA2G2D, LAMC2, UNC45A, POR, PAN2, KRTAP1-4, CST1, CTDP1, PEX6, GCN1, PTPN6, STK25, VCX3B, TMEM102, BORCS6, ZBTB22, MOB2, PRICKLE3, LPP, SHPK, FBXO46, ZNF775, MPPE1, HPS6, CPT2, CALD1, ACTR5, PARP1, ITGAV, WNT1, TYMP, BCL11B, C16orf54, CIDEB, ZBTB48, VCP, RPL27A, BDH1, AVPR2, DHX16, RAB42, TRIM39, ZNF778, SPRYD4, TREX2, PHF6, TBCC, MYADM, FANCG, ATG2A, ASB2, IP6K1, DTYMK, SUPT7L, MYCBP2, PELP1, PAAF1, RINL, CD244, CHD4, AP3S1, ABCC1, DNPH1, RCC1, PLA2G4B, LSM14B, ABCB10, CASZ1, SNRNP200, PAK6, FAAH, TMEM223, GGA2, KIF24, COQ4, VMP1, PPP1R3G, LPA, PRKAR1A, ADPRS, TIMM29, TNK1, PMEL, TOE1, KIF13B, TSPAN10, IMP3, MYL12A, CLUH, SPACA5, MT1E, PRKAR1B, RPS14, RANGAP1, NR1H3, MMP1, FRAT1, MED18, KCNK7, ANXA2R, CD72, MAP10, FANCE, FOSL2, H1-2, VPS33B, PTPN7, EDC3, NEDD8-MDP1, LCK, LAMTOR4, ZNF821, MED12, CYB5R5, ZCWPW1, GRAP2, ZNF251, FBXL18, HP1BP3, IFNLR1, SNIP1, OR56B4, ANTXR1, SLC7A6OS, L2HGDH, TLR9, NRG1, RPUSD2, TARBP1, SLC25A11, PRKCI, ASGR1, PTCD1, FKBPL, MCM7, FBXO31, GPR35, SNX20, PTGES, OVOL1, NIPSNAP1, STKLD1, CDV3, TRMT61A, DUS1L, LDHA, GJC2, SCAND1, COG8, BMP6, UBTF, KCNAB2, SOX9, PSMA7, SEC61B, AARS2, TSPAN32, ADCK2, ACAA1, ZNF497, NFX1, PDF, PFN4, NAGPA, MBOAT4, MTHFR, P2RX5, EDC4, PTCRA, BLOC1S4, ZNF232, IL16, ACTG1, NHLRC1, ARPC2, WDR81, SDF2L1, RPL32, JMJD4, CCDC88C, PCNT, FERMT3, RHOQ, ZNF335, UFD1, AFG2B, PPM1M, CHMP7, GNL3L, PWP2, ARF4, ZBTB40, ZNF445, LIPT2, MSN, ZNF584, ANKRD54, TRABD2A, MMP10, CTRL, NOL6, HMCES, FAM181B, SNUPN, MYO1G, MTG2, SGIP1, ADARB1, PRPF6, RPS19, PCK2, ZNF384, TMEM170A, NUGGC, DDX28, E2F2, OSBPL2, PRDM15, SMPD3, LTK, GLTPD2, ZNF296, APOE, DCUN1D2, SPTBN2, KANSL3, TRRAP, FNDC3B, ABHD16B, GREM1, C12orf60, IGFALS, NUDT18, SLC25A45, DNAJA3, OR5P2, CASP9, FRAT2, ZZEF1, NUAK2, MAP3K9, GPN2, UBE2NL, KIF22, ZNF207, PLCXD2, H3C7, CTU1, ITGB7, DOP1B, MGP, IGSF9B, DHX38, LRWD1, SH3BP5L, NAV2, WNT10A, HEATR3, FOXRED1, KIAA1549L, HTRA2, VAMP5, DALRD3, DLGAP3, SCAMP5, SCO1, CCL11, DBNL, BCL2L10, OSTC, SDK1, PPP6R1, EHMT2, MYH7B, CFAP298, RAB1A, DHX30, PREX1, CFAP410, ARIH2, KDM8, MBD3

Column: cd-22-0138_table_s3_suppst3.xlsx-345_EUR_genes-Supplemental_Table_S3_Ancestry-associated_genes
Caption: Click here for additional data file
Genes (222): ITGA3, TREX2, CTHRC1, ADPRS, AVPR2, P2RX5, ALKBH4, DUS1L, COL5A1, VMP1, FAM114A1, C11orf21, BDH1, CFAP298, KIAA1549L, ASB2, KBTBD11, RAB7A, DLGAP3, LAMTOR4, ZNF207, CNTN4, IFNLR1, PTCRA, CDV3, ZNF837, TIMM29, RPS14, PAK6, MAP10, SMPD3, OR5P2, PLA2G2D, ISCA2, ZNF584, KTI12, ARL6IP6, DIDO1, CASZ1, MCM7, PARVA, FOXRED1, SEC31A, RPL32, C16orf54, SNX24, PARP1, FRAT1, OSTC, TAMM41, GREM1, TNFRSF10A, DPYSL2, PALLD, MAP4K4, DUOX2, FBXO31, CHD4, BLOC1S4, CADM3, AFG2B, NUGGC, LPP, DSPP, CCDC184, H1-2, FANCE, SNUPN, PRKCI, SGIP1, WNT10A, RHOQ, APOE, NEDD8-MDP1, CTRL, ACTR5, IFITM2, DNHD1, CALD1, MAP3K9, HBEGF, GLCE, E2F2, OR56B4, RPL27A, DPH7, SDK1, LAMC2, ABCB10, NIPSNAP1, TYMP, NHLRC1, MFSD2B, FRAT2, THAP8, TRMT61A, DHX16, GPN2, KREMEN2, CTDP1, RAB1A, EHD2, GPKOW, SPTBN2, IGFBP3, LIPT2, PTCD1, CCDC120, AARS2, PMP22, SEPTIN8, SOWAHD, OVOL2, NFX1, MT2A, LDHA, PSMA7, COG8, FNDC3B, TOR3A, SULF2, GJC2, DDX39B, SCO1, ITGAV, TBCC, VGLL4, MYADM, MMP1, RPL19, IFITM3, CSGALNACT2, H3C7, CD244, CDK5RAP1, ZNF251, ZNF497, BRAT1, MTHFR, VPS33B, C1orf35, GADD45B, TMEM223, MYCBP2, GNL3L, DCUN1D2, EGR1, TOE1, C1QTNF3, BORCS6, SNIP1, PRKAR1B, PRRC1, DMP1, GREB1L, TRIM39, AP3S1, ITGB7, CLUH, SUPT7L, PELP1, FANCG, ZNF316, KCNJ15, CCDC88C, MICAL2, FOSL2, GLTPD2, UFD1, BHLHE40, IMP3, FAM216B, ZZEF1, PILRB, MYL12A, ARPC2, HTRA3, ZBTB48, FKBPL, MCM3AP, KIF24, EHMT2, KRTAP1-4, LTK, PTPN7, PTGES, L2HGDH, VCP, RAB42, CEACAM4, ZBTB22, STKLD1, PDCD1, DCBLD2, SERPINB8, ANTXR1, GPR35, MT1E, GUCY1A1, NAV2, COPS8, LCK, RASSF1, BCL2L10, ATXN7L3, RCC1, RGPD4, SMYD2, RCN3, NUAK2, LRWD1, ZNF232, NAPG, SCAMP5, PFN4, TARBP1, GTPBP6, KIF22, CTU1, DDX28, IGFALS, WNT1

Column: cd-22-0138_table_s5_suppst5.xlsx-ESN-Supplemental_Table_ST5_African_subpopulation_ancestry-associated_genes
Caption: Click here for additional data file
Genes (484): DPEP2, MARCHF9, LZTFL1, PRKAR2B, CIMIP6, PIK3AP1, L3MBTL3, RAB3A, ZAR1, SIAH3, COG2, CD1D, ADSL, NRSN1, ZNF559, PTGR3, ATP13A1, LTA, PSD, ZNF317, TRPM3, TMEM35B, CIAO1, SFTPA1, ADCY5, FFAR4, PVALB, LCMT2, KLHL14, SAMD8, BAD, FBXO21, ASPHD2, ANKLE1, HPSE2, COLGALT2, C12orf43, POLR1H, C1QTNF4, SLC15A3, KCNA6, TRIM33, PPM1D, FRMD4B, FRMPD3, EIF2B3, IL10RA, HACD3, ZSCAN4, GTPBP1, MRPS25, UQCRFS1, TEKT2, MPI, SPATA45, PDE4A, SIDT1, ABHD14A, CCDC183, DNM2, PRDM4, SEC22B, RAD1, ZNF844, MINAR1, BMP6, CPVL, TMEM222, RIN3, ZNF329, RTN1, LRRC25, ECSIT, DENND2D, DACH1, HS3ST3B1, ST8SIA5, HAAO, KLF14, MYL4, LSM10, RPL7L1, TMEM39B, TP53TG5, MTOR, FAM171B, APBB1IP, DNAH9, ST20-MTHFS, SCCPDH, ABTB1, CLEC10A, LY9, MCOLN1, GNB5, ST3GAL5, TDP2, YJEFN3, EIF5AL1, AMDHD1, YJU2, HOXC12, AKIRIN2, ODF1, KDSR, ZNF853, NRROS, INSL4, WDR77, PEX14, HSFX1, ZNF688, THAP3, C1orf50, KIF7, MPDU1, WDR46, HCST, POLR3E, CCDC177, TRHDE, RETREG3, CPT2, CREB3, PDE6G, BCOR, RAB33A, PCDH19, CCER2, COQ4, LRRC38, SULT1A2, BEX2, ACOT4, CNNM1, TBC1D3F, QTRT1, TSPO2, CELF6, SZT2, FAM169A, TMEM88, BHLHE22, ADRA1D, ZNF391, SALL1, LEF1, ZNF584, HSFX2, TXNDC2, TMEM225B, HPS1, TPPP3, STOX1, PRKRA, VSTM2L, GPALPP1, DCLRE1B, CPSF2, GIMAP1, UQCR11, IGDCC3, ECHDC1, SIGLEC16, OVGP1, PROKR1, SSBP4, HHEX, ABHD6, ACER2, MTFR1L, NCR3LG1, FAM149A, RNF128, ZCCHC2, ZNF142, GPATCH3, GPBAR1, CHRNA10, PCDHGC4, ZNF678, MPV17L2, SAGE1, MAU2, NPTX1, PEPD, RINL, TTC38, NLRP11, BRD2, CACNA2D1, SIGLEC15, UTF1, ATRIP, PDE3B, NEGR1, ZNF593, FICD, HS3ST1, CEBPA, NT5M, URAD, POC1B-GALNT4, FGR, CCDC85A, DGLUCY, HVCN1, IDNK, FBXO17, COX5B, LEFTY1, SRSF8, ZC2HC1B, TSHZ1, TAS2R38, ANKRD29, NPR1, NTNG1, ZNF433, TXNDC16, EMILIN2, HAPLN2, SMAD9, ALG14, KL, BCAS2, SYNE3, ZNF619, MRPL2, GLIPR1L2, QRFP, ACTL7A, TRIB2, ZNF597, TMX2, BATF, SMARCB1, SHQ1, ADRB3, UCP3, HSD3B2, PRKACB, TRPV2, CNST, BCAT1, LRIG2, CDH20, GUCY2D, EDC3, BSN, HLX, FOXB1, ZKSCAN8, NIM1K, PLD5, MTHFR, TAPBPL, MRPS15, TMEM230, ZNF318, OR10G8, PPIE, MRPL40, FNDC5, TMEM150B, MUC5AC, NKPD1, LIPT2, TAF12, HIPK1, LILRB5, PYGM, KLKB1, ZNF2, MYG1, GSR, TOR3A, PPAN-P2RY11, AGPS, DISC1, CLEC1A, ADCY4, CYP4V2, ERI3, ANKRD34A, WNT10A, ZNF718, CLN5, ZSWIM5, ENAH, HES7, EPHA5, TTYH2, ACOT6, THAP10, ZNF426, FGF17, ANKDD1A, RPP21, IL17D, PIK3R6, MS4A8, ERICH6, ZNF490, USE1, CRHBP, TCN2, IRX6, GNMT, SRRD, SARS2, RETNLB, ADAM22, INSIG1, OSCP1, SRD5A2, JADE1, VARS2, CST7, SHD, SARM1, SLC25A46, VIPR2, WRNIP1, CNNM3, UROD, OXER1, RSBN1, SP110, XTBD1, SYBU, LAG3, SLC43A1, RAB28, PAPPA2, RXYLT1, ECI2, AGAP2, ZKSCAN4, TAP2, EIF3I, LGALS12, DNAJB13, ECH1, AVPR1A, MAST1, MAL, SMIM20, ISCA1, NDUFA2, ARL6IP1, TUBA3D, TOX, PRDM8, EXTL2, GCFC2, HAMP, WDTC1, CERS1, CFD, MCIDAS, NOL7, UBE2V2, TMEM229A, AKR7L, XAB2, POLR1C, DPH2, CORT, SH3BGRL2, SURF1, POU3F3, CDC14A, CLEC18C, AOC2, A1BG, DRC10, MGAT4C, AMN, SCN11A, AQP11, CD1B, LDLR, ENPP6, RHOXF1, THRA, LATS1, NDUFA7, APOL2, EEFSEC, SPAG6, TMEM178A, APOBEC2, WDR97, TRIM45, C2CD4B, GJD2, IQCC, ZNF44, UBIAD1, ADPRS, FAM110B, SCO1, UBL4B, EPOR, NR1H3, FUCA1, H1-2, DUOXA2, PALLD, TOMM20L, C19orf12, ADRA2A, FITM1, CHST10, NXPE2, KCNC1, PTGES3L-AARSD1, GSTM1, UNC13A, FAM43A, KHDRBS2, AAAS, SPEN, CCDC141, DYNLT4, PAF1, TSPAN7, ZNF550, RELL1, SCTR, DNAAF8, ZNF441, AXDND1, PYGO1, MSX1, GORAB, ATXN7L2, ACRBP, BTN3A3, NAA38, NRIP3, RASSF5, COQ10A, GASK1A, ALKBH1, ARPC2, SPACA9, KLF4, GON7, MICU3, FBXO42, SIGLEC11, WNT11, SH2B3, ZFP37, ABCB6, CDHR4, STX11, PPP2R5D, PPM1L, DUSP16, OR2F1, COL27A1, ZNF646, PIGH, FAM229A, SULT1A1, FAM110D, ELOF1, EFS, MCOLN2, NGEF, ZSCAN5A, TIGIT, IFNA17, CHRDL1, VTN, GSDMD, MTARC1, TCP10L, CTTNBP2, MED24, NFKBIB

Column: cd-22-0138_table_s5_suppst5.xlsx-GWD-Supplemental_Table_ST5_African_subpopulation_ancestry-associated_genes
Caption: Click here for additional data file
Genes (133): ASAP3, TSSC4, TEAD3, DYM, SPATA25, GRIK5, TMEM102, ZBTB4, TNRC18, ACTL10, TMEM18, RFNG, CTRL, ZNF341, MYH7B, CCDC27, SEZ6, KIFC2, SDR39U1, NECAB3, WDR81, FKBPL, RMND5B, RPTOR, ADGRF3, LCAT, CEP250, DUS2, ZNF835, ZNF521, ZNF862, ASIP, HSF4, ZFYVE26, CDH4, NOTO, GPRIN1, TRPC4AP, CHST13, WDR59, BANP, GFOD2, RHBDL1, SLC25A41, FBXO46, ZNF467, PPM1G, GLTPD2, RSPH6A, SKIC2, ARHGAP39, B3GNT9, FAM171A1, EVC2, ZNF7, DDX41, ZNF212, ZNF516, ZFPM1, NOL3, MEAK7, NUDCD3, IFT122, HAUS7, TNK1, SLC4A9, RBBP8NL, ABHD16B, TRPV1, TMEM270, SPIRE2, C20orf144, TREX2, HDAC4, SLC25A29, TEX44, SCNN1D, DEAF1, TAGLN, MMP24, KIF3C, CPNE1, TRAPPC9, ZNF497, ACP4, TRIM17, SDR42E2, NAGK, KREMEN2, TBC1D25, P2RX4, KHK, MTG2, ADCK5, FBXL12, TAF4, ZFP92, ZNF775, DVL2, TMEM9, IFNLR1, SMYD2, FRG2C, ABHD11, CLDN7, RBFA, KIFC3, PRSS57, PROSER2, CRACR2B, GAL3ST2, H3-4, ATP6V0E2, UBQLNL, ATP4B, ZBTB22, NRBP2, TM9SF4, MAP10, RNF222, NFATC2IP, STX1B, MRNIP, MXD3, LSM14B, MTHFSD, GJA5, TMPRSS6, DNMT3A, RUFY1, ZFP41, ZIK1, DRC4

Column: cd-22-0138_table_s5_suppst5.xlsx-MSL-Supplemental_Table_ST5_African_subpopulation_ancestry-associated_genes
Caption: Click here for additional data file
Genes (113): ASPA, ADGRD1, AICDA, CHST1, LILRA4, WNT9B, SELL, PCARE, GNAL, SLCO1C1, SLC25A20, OR2T35, TOGARAM1, MED18, CRKL, CR2, PI4KA, TKTL1, PET117, NOVA2, IRF8, FAM89A, PKD1L1, FCRLA, SYNJ1, FTO, ICAM2, ACAA1, INTS15, POPDC2, MPPE1, PAX5, NRDE2, VWF, ITGAD, UTRN, HCRTR1, IL23R, GIMAP8, C7, ZNF79, SIT1, CCR7, NDUFAF1, TENT5A, MRGPRX3, OR2T3, GIMAP7, HPCAL4, GIMAP6, SLC8A3, C16orf54, XCR1, SLC12A3, FOXF1, CDK9, APLNR, NECAB2, TCL1A, PPP1R1C, PRR14L, ESAM, TLR9, CYTL1, TESPA1, ITGA7, KBTBD13, TMEM128, TREH, CD40LG, LTK, FCRL3, NRIP2, RASL12, APC, WDFY4, KDR, CCL19, CNR2, RBSN, GMFG, DNASE1L3, GABPA, CD27, OR2T2, AVPI1, IL24, IL16, SPINK2, GJA4, NCR3, PCDHAC2, OR2T5, TCF23, PCDHGA3, SPINK4, SLC24A4, DICER1, MRGPRF, SLC7A2, OR2T34, VPREB3, SERPINA9, CSGALNACT1, LAMA2, BTD, RHOBTB2, CLEC14A, DNAH1, INMT, SNX18, MYCBPAP, MAGED2

Column: cd-22-0138_table_s5_suppst5.xlsx-YRI-Supplemental_Table_ST5_African_subpopulation_ancestry-associated_genes
Caption: Click here for additional data file
Genes (253): SLC25A41, ATP6V0E2, CEBPB, ATP4B, SF3B3, RASSF1, PLXNA3, FDXACB1, KIFC1, CCDC85B, MARVELD3, FANCA, KIF24, C1orf35, DCUN1D2, TUFM, SPTBN2, ABHD16B, FOXH1, F2RL3, LSM14B, PTTG1IP, IKBKB, UNC13D, HMCES, LRRK1, PTCD1, ASGR1, PRC1, VSIG10, SEZ6, WDR88, FAM53A, CLDN3, PTPN18, MMP24, ANKRD11, FBXL18, TSPAN10, PCNT, ZNF341, NUAK2, SACK1G, TNK1, FAM171A1, FBXL8, AMBRA1, SNAPC4, ZSWIM3, EDC4, BTBD6, ZNF497, TRAP1, C8G, PARP1, SRD5A1, ZFPM1, PRSS57, MAP10, MRM2, DRC4, AARS1, HDHD3, TRAF1, ABCD1, HECTD4, RPP25, H3-4, NAGK, EMC8, ZNF862, TYMP, IBA57, LRRC46, L2HGDH, RPL32, CTRL, FRG2C, KIF22, ZBTB22, RNF187, POLRMT, TARBP1, FIP1L1, HOXC5, KREMEN2, VPS9D1, GAL3ST2, TNFRSF10A, CHD4, AP5B1, SNX8, SHPK, DYM, EXOSC6, ATP6V1E2, GGA3, DVL1, SPATA2L, FBXL14, CCDC24, PRR35, SFT2D3, TMEM102, C16orf86, POC1A, OTOF, RANBP10, DEF8, GET4, COG4, RNF222, MICOS10-NBL1, C21orf58, TBC1D2B, COG8, CSNK1D, STX1B, ARHGAP39, EOLA2, FES, TSEN54, SHISA7, TSSK2, VAC14, THAP8, FGD1, MVD, SLC16A13, GGA2, ZBTB4, ADGRF3, OSBPL2, GPR35, MIEF2, CNP, FKBPL, PAN2, C9orf50, TMEM145, PROSER2, MRM3, QPRT, PTPA, PSPC1, BLTP2, NAIF1, CLDN7, ADAP1, FRAT2, DNAAF2, HDAC4, PYCR2, MATCAP1, ZNF579, RNF213, PSEN2, KTI12, SH3GLB2, ZNF775, FOXRED1, TMEM121, IL4I1, TMEM170A, VMAC, CEP170B, RFNG, TBC1D25, CCDC102A, DNAJC5, WDR81, HAUS7, WDR59, ZNF516, C11orf71, ASCL5, SPIRE2, XPO6, KMT5C, TRIM11, ZNF821, NFATC2IP, SIPA1L3, GGA1, EXTL3, LCAT, CEP250, HSF4, SOWAHD, MAP3K9, HLCS, RASGRP1, PPP1R26, DDX39B, PAAF1, MAMSTR, OR5C1, TRIM17, MEAK7, NOTO, SMYD2, BDH1, PPP2R3B, SPG7, ABCB9, PAK6, RNPEP, DNPH1, CCDC137, RBBP8NL, DDX28, SH3BP5L, KIFC2, CDK5RAP1, HSD17B10, SACK1E, ENDOG, NIPSNAP1, MAPKAP1, PDF, SAC3D1, ZNF335, HEATR3, MCM3AP, CLUH, DHRS13, PWWP2B, SLC17A9, PLA2G15, DOLPP1, PABPC1L, DIAPH3, RXRB, MAPK13, CDCA5, PKP3, DEAF1, TRPC4AP, CLBA1, RHPN1, FBXL19, APOE, KIFC3, NOL3, CPNE1, TAF4, TNRC18, CNDP2, ZNF771, ARPC5L, PLCG2, ATXN7L3, GLTPD2

Column: cd-22-0138_table_s5_suppst5.xlsx-LWK-Supplemental_Table_ST5_African_subpopulation_ancestry-associated_genes
Caption: Click here for additional data file
Genes (822): RAMP3, RPS6KA2, CYP27A1, CIITA, FLT1, PLA1A, H2BC12L, PTAFR, RPL12, TMEM119, POFUT1, MTARC2, MYCBP2, PIP4P1, SELPLG, RPS15, APOD, FICD, SLC25A11, ABHD14A, ADA2, TOR1B, MCRS1, NFKBIE, CLASP2, CHRNA6, IGSF9B, KCNA2, GBA2, ZNF805, CES2, ANKS1A, HLCS, MED12, ZC3H4, DTYMK, DOP1B, LARS2, GPR62, NEU1, ZNF554, C1QB, OGDH, ARHGEF11, MGP, SLC22A1, TLNRD1, CD300LF, VPS35L, CCAR2, RPS2, IQSEC1, CD33, CCDC141, MS4A4A, GIMAP1, LCK, GRPEL1, RPL32, KDM2B, CTSZ, AP3S1, SYNE1, NLRC4, ILK, CD3D, ADPRS, PPM1M, MGAT2, ZNF419, RAPGEF1, MYH3, ZNF304, DOCK10, SLAMF8, H4C11, CYB5R1, MRM3, GSR, PLA2G15, SPATA2, ITIH3, RAB42, CRKL, UQCRQ, NIPSNAP1, DOCK11, POLDIP2, SRSF8, TCFL5, DOLK, USP19, ZNF385C, VTN, LAYN, LMTK2, TRIM21, DHX8, PLXND1, MBOAT4, LDAH, SESN2, SLC13A3, ZNF821, RPL27, CLIC5, TMSB10, CXCR6, NAAA, EOMES, WDR7, ZIK1, CMKLR1, PTGR3, TREX2, ACTR1A, MFSD2B, C20orf202, KANSL3, ADGRF5, CHST13, RPL19, TMEM140, SNTB2, ZBTB4, ZNF416, CARS1, P2RX7, ZNF318, FERMT3, MST1, SQOR, SLC8A1, RNPEP, PRPF19, APBB1IP, ARHGAP17, H3-5, UBE2D4, TOE1, SCUBE1, POPDC2, MRPL23, RASSF1, ZBTB40, ZNF329, TRIM39, PLEKHM3, ST3GAL5, DNHD1, SNX29, CALU, TTLL11, TLR9, PPP3CC, ALAS1, SEZ6, NRF1, DYM, ATG14, MYO7A, CSF1R, H3-3B, PCK2, ZZEF1, RAD9B, NUAK2, ACP5, LAIR1, DDX56, NUP98, DNAH1, TRIM47, ZNF200, UBA52, MN1, IRF2BPL, GLS2, HMGCL, PSEN1, ZCCHC2, ZNFX1, RBM8A, VAMP5, APOE, PRKCH, ADCY9, TRPC4AP, AMDHD1, MLKL, MT1G, TRPM2, RPL35, B3GNT9, ZNF584, RTTN, VPS11, TMEM150B, FGD1, SASH3, MLYCD, PTPN7, GNPDA1, SOWAHD, HSD11B1, MGAT1, CLN5, BLOC1S4, TATDN2, ANKFY1, ZFYVE26, CRYBB1, FBXO31, MSTN, RASGRP1, NCKAP1L, ZNF335, TADA3, STARD8, RAD54L2, OTUB1, SIGLEC15, MTOR, NRDE2, CSGALNACT1, SYTL3, COG8, PATL2, BRF2, AKR1B1, TOGARAM1, RPL7, PLEKHO2, KBTBD4, BLTP2, CYFIP1, IMMT, RFTN1, ZNF106, VSIG4, RBM5, CCDC51, C19orf12, CDIP1, H4C12, TSC1, ADCY7, PDE4A, SLC6A6, ZNF775, FCGR1A, ARMC12, ZMYM3, ACAA2, GPR141, WDFY4, PRICKLE3, MAN2B2, DEAF1, BTN2A1, FBXO10, SDHAF1, INPP5K, CCM2L, EDC4, ZNF445, C16orf86, CHD4, ZNF32, STMN3, MED11, HAUS7, PTPMT1, PIK3AP1, CALHM5, EDARADD, TNFRSF10A, GNB5, GALM, NEK6, GPR174, CCM2, ST3GAL2, SUPT7L, APEH, ELAC1, CBR3, HDAC4, TCN2, H2AC19, HSD17B10, PTMS, OGT, ABCC6, SURF1, SRGAP2B, PHAF1, SPAG7, PAK6, GIMAP5, GANC, CLP1, ESYT1, NRROS, MAP3K3, PPP1R3G, NR1H3, TAPBPL, TNFAIP8, VEGFB, PHLPP2, MFN2, PEPD, CMTM1, PURA, GPKOW, ZNF319, CASP9, GIMAP6, RELCH, GRAMD1B, EDC3, COQ6, SPEN, STARD9, SIGLEC7, VPS39, MPI, MVB12B, ZNF18, NME1-NME2, RBM19, TFPT, SMAP2, TOR1A, LRMDA, ABCB1, SIT1, PMEL, MED19, WDR6, TRAPPC9, MMP24, DHX16, LDHA, AQR, DDX24, PRPF31, EIF2AK4, IFNLR1, POLR3E, GPRIN3, GJA5, GLB1, PI4K2A, CCDC170, MCM3AP, LUZP1, INTS5, CHID1, NHSL2, DDX28, AP1B1, ABCC1, PEX39, ZNF792, TRAF1, LYG1, HTR7, SCAND1, TFE3, SLC12A6, TUSC2, GBF1, QNG1, ABHD16A, SOWAHA, MROH8, LGMN, H3C15, ZNF274, TTLL13, H3C13, PABPC1, NPRL2, SFTPD, CD48, EHD4, VDAC1, TBC1D25, GGA3, TRPV2, MOB2, CD101, STRIP1, PLCXD2, USP36, DENND1A, KTI12, ZSWIM1, THEMIS, NUDT2, KDM3B, USP27X, PCDHB1, PRKCD, LYSMD2, POLR2L, CCDC71, PKD1L1, APOBEC3G, GEMIN4, ANAPC5, SNAP29, HIVEP2, STIM1, ATRIP, GOT2, VPS18, SLC12A3, SOX9, STAT2, CCR4, RFT1, RNF213, LRRC8E, POMGNT2, CNDP2, PCIF1, ADARB1, KATNIP, GRAP2, TTPAL, VAC14, ZNF266, AHSA1, ITGB4, KRTCAP2, TNFRSF8, NSMCE3, TM9SF4, HSPA1B, COG1, APLNR, RNF135, FFAR4, ZNF398, EXOSC7, EVA1B, ACTR5, PAAF1, HERPUD2, CLEC10A, NCK2, RNASEL, CD200R1, SLC37A4, RPL4, TMEM115, IRAG1, OR2Z1, SEPTIN6, PIK3CG, RNASE6, ZBTB37, NIN, CETP, CNST, TNS3, SRRD, DCAF5, EPHX1, EVC2, IP6K1, FBXL12, KIAA0930, NAIF1, SYK, PREX1, BYSL, ZMYND10, LYST, ZCCHC18, SIRT5, VPS33B, CLEC14A, FYN, KIF13B, TLN1, NPR2, FBXL14, BLOC1S1, CNTNAP1, GTF3C1, KLHDC3, SMCR8, LATS2, ZNHIT1, DUSP28, ATP6V0D1, NAGA, SPG11, PLEKHA2, ZSCAN32, USP42, VTI1B, DTNBP1, OSBPL2, RANGRF, METTL3, TPM3, H2AC18, DHX38, HAVCR2, FUCA1, C2, POLL, RBSN, GPNMB, ACOT8, TMEM203, FDXACB1, TTI2, GSTO1, SLCO2B1, CPPED1, RXRB, HLA-DMB, SEPHS2, LSM10, C1QA, SCAP, SYT6, NDUFAF1, DNAJA2, KLHDC8B, VPS33A, PSMB6, TREM2, DHX30, SLA2, AAR2, RPL13A, CHST12, SLC9A9, ZNF862, ITGAE, ADORA3, ADCK1, RDH5, CD84, NISCH, SLC25A28, PAN2, FOXRED1, DDB1, FASLG, NQO2, IL17D, ZKSCAN7, ZNF77, FCRL6, GIMAP8, STRAP, CYP2U1, CDK5RAP1, EMILIN2, GLI1, HMOX1, MBTPS1, HPS4, RPLP2, CCR5, NDUFV3, C1QC, ZNF8, HMOX2, BET1L, ACTG1, AOAH, FARS2, SERINC5, HERC1, HMBS, IKZF1, DDX41, BTK, MRM2, ZBTB22, ALKBH1, SYNRG, MARCKSL1, ZEB2, NME6, RBM15B, INTS15, NOA1, PNMA1, ACOT4, PPP2R5D, CD244, MTHFR, FIP1L1, MSR1, CIAO1, GSS, HEATR4, ANO10, MERTK, TBC1D2B, GJC2, DIO3, AMBRA1, SLC37A2, MAFB, ZNF839, ELMOD3, NUDT18, ISCA2, RPUSD2, TEX44, CYP2C8, CTNNBL1, SH2B3, ALDH2, ZSWIM3, CELF6, ZNF174, ZER1, RPS13, H3C14, SLC40A1, CADPS, NEO1, DHRS7B, ISOC2, ZNF132, FKBPL, APOL2, CRABP2, EEFSEC, NAALADL1, INTS10, RBM15, CD5, TRAPPC4, DENND10, ZNF516, HSPA1A, GIMAP7, AIRE, CUL7, GAPDH, DAGLB, EZH1, POLR3D, TTLL3, NLGN3, NAGPA, SHPK, HPS6, WDR81, FECH, HMGXB3, FRAT1, INO80C, TENM4, TBCC, ZNF592, FMN1, DYNC1H1, LIPT2, GYPC, RPL28, PTPRJ, ST6GALNAC6, BMP6, SUOX, SNRNP200, SIX3, ZSCAN12, CFAP96, SLC25A38, INPP4A, USP51, RNF19B, C11orf21, HNRNPUL1, CD163, DALRD3, ACTR8, ZKSCAN4, FAM78A, MRPL16, PSKH1, ANXA2R, ABHD1, SEC61B, UBR4, WBP1L, ZBTB49, HECTD4, ERFE, MPEG1, ZNF426, NUBP1, NDUFB4, EBP, RNF216, PCDHAC2, CAPN2, TAGAP, TMEM204, ARIH2, TMEM223, RPS12, SCIMP, ELMO2, ZNF503, ZFP92, CPT2, ARSG, SIGLEC8, SLC66A1, ESR2, TRRAP, PGBD3, MICB, DOCK2, IKZF3, DBNL, NUAK1, AVPR2, NBAS, TRAF3IP3, BRD1, PARS2, SH3PXD2A, XAB2, ZNF154, DCHS1, MMS19, TGFBRAP1, TIGD6, DCAF1, SIN3A, MEPCE, ABR, BOLA3, SIRPB2, FLCN, HIRA, TRMT61A, SNRNP25, SPRYD4, UBOX5, UPF1, POC1A, MOV10, PRPF8, H2BC18, ZFYVE1, GPR31, USP4, NFX1, WWC3, RNF130, FGR, GDF11, TRANK1, NEK9, BCAN, MAPKAPK3, RPS21, NUDCD3, TBC1D12, ADAP2, HYAL2, ITGB2, JAML, GIT2, TUBGCP5, SLX4, LILRA4, FBXO42, DDX39B, ACP2, CDC42BPB, EDEM2, TMPPE, RHOBTB2, CAPN3, SLC25A45, PQBP1, TNR, UNK, TECR, ITGB7, ASGR1, ZNF497, RPL26, UQCRC1, RPS19, NECAP2, GAB3, PDE12, KCNJ5, RPS6KA1, FBXO6, C20orf173, AREL1, FUCA2, PELO, SIGLEC1, PIK3C2B, POR, CD27, POLR2J3, PSMB8, SNX11, KAT5, EOLA2

Column: cd-22-0138_table_s4_suppst4.xlsx-Sheet1-ST4_17_African_Ancestry-associated_genes_in_both_TNBC_and_non-diseased_breast_mammary_tissue
Caption: Click here for additional data file
Genes (11): SHPK, CYBA, C12orf60, PTGES, KCNAB2, FNDC3B, HEATR3, AGMAT, AVPR2, CALHM4, RAB42
